Paper: PMC12179407 (part 1 of 2)
Gene lists read by software from the paper's tables and supplementary files (Rummagene). Names were converted to human gene symbols, whatever the organism studied; row order is not kept.

Column: MCO2-6-e70261-s003.pdf-2-EPHB4
Genes (51): ATF7, CDKN2C, DOK5, EIF4EBP1, ETS1, F2RL2, FCGR1A, FGF10, GAPDH, HDAC11, HDAC8, HDAC9, ICAM1, IL6, KDM6B, KDR, KLF4, KMT2D, LBP, LTA4H, MAPK11, MAPK12, MAPK14, MAPK8, MAPK9, MEF2C, MET, MMP12, MTHFD1L, NFATC1, NLRC5, NOTCH4, NSD1, NTN1, OLR1, P2RY2, PAFAH1B3, RB1, SIRT1, SIRT3, SUV39H2, TCEAL1, TET1, TET2, TET3, TLR4, TLR9, TP53BP1, TP53BP2, UNC5D, VEGFA

Column: MCO2-6-e70261-s003.pdf-3-Unnamed_3
Genes (20): ANGPT1, APOE, CCN2, CXCL8, CYP11B2, ESR1, GAPDH, IL10, IL18, IL6, KAT5, KDR, PRKAA1, SIRT1, SIRT3, SP1, TCEAL1, TET2, TET3, TLR5

Column: MCO2-6-e70261-s005.xls-Promoter_Senescent_vs_Young_up-Up-regulated_methylated_sites_in_promoter_region_between_the_senescent_cells_and_the_young_cells
Genes (468): A1CF, AASDHPPT, ABAT, ABCC2, ACAD11, ACBD3, ACOT11, ACY1, ADAR, ADH6, AGBL3, AKT1, ALDOA, ALKBH6, ALOXE3, ANK1, ANXA3, AP1G2, APLN, APP, AREL1, ARHGEF1, ARID3C, ARPC1A, ASB11, ASL, ASTN2, ATAD1, ATF3, ATF5, ATG14, ATP1A4, ATP2C1, ATPAF2, AZI2, B4GALT5, B4GALT6, BANF1, BBS12, BHLHE40, BICDL1, BLOC1S1, BRCA1, BRK1, BSG, BUB1, C14orf93, C16orf46, C20orf202, C3orf18, C6, CA5B, CAB39L, CALML6, CALR, CAMP, CAND1, CAPN13, CAST, CBX3, CCDC102B, CCL18, CCL26, CCNDBP1, CCNG1, CCNQ, CCR3, CD86, CDC20, CDC34, CDH12, CDH17, CDK5RAP1, CDV3, CFAP68, CFHR4, CLCN3, CLCNKA, CLDN24, CLIP2, CLN5, CLRN2, CLU, CMKLR1, CNTN2, COPS3, COQ8B, COX14, COX6A1, CPA3, CPEB3, CSNK1G1, CXCR6, CYBB, CYFIP1, CYP2A6, CYP4A11, CYTH1, DDHD2, DDI2, DDIT3, DDO, DEFB103A, DEFB103B, DEFB131A, DGCR6L, DGKZ, DHPS, DHRS7, DIMT1, DIP2C, DLG4, DNAJB13, DNAJB5, DPP10, DPYSL2, DPYSL3, DSE, DTNBP1, DUSP15, DVL3, ECH1, EGFLAM, EGFR, EIF5A2, ELF2, ELF3, EMP2, ENTREP3, EPN2, EPS15, ERF, ERLEC1, ESRRG, ETV7, EXOSC10, FAM131C, FAM234B, FAM24A, FAM8A1, FAT3, FAU, FBXO42, FBXO48, FIRRM, FLVCR1, FMOD, FNIP2, FOXJ3, G2E3, GATB, GCFC2, GCM1, GEN1, GIMAP1, GIMAP1-GIMAP5, GIPC1, GNA13, GNGT2, GPALPP1, GPATCH4, GPM6A, GPN1, GPR3, GPSM3, GRAPL, GRIN2B, GSN, GTF2E2, GTF2H2C, H2AC14, HEATR6, HENMT1, HEPACAM2, HIVEP3, HNRNPH1, HOXA3, HPD, HRH4, HSD17B2, HSF1, HSPB8, HSPBAP1, HTR4, HUS1, HUWE1, IGFL4, IGSF3, IL17B, IL18BP, IMMT, INKA1, ISOC2, ITGAL, ITGB1BP1, ITIH5, JCHAIN, JSRP1, KAT6A, KATNBL1, KCNT1, KCTD21, KCTD9, KIAA0586, KIF9, KLHDC3, KLHL2, KLHL32, KNL1, KPNA6, KRT37, KRT39, KRTAP15-1, KRTAP19-2, KRTAP21-1, KRTAP4-1, KRTAP5-6, KRTAP7-1, L3HYPDH, LAMB4, LBP, LEAP2, LMAN2L, LRRC19, LRRC39, MAN2A1, MAP1B, MAPKAPK5, MATCAP1, MBD3L2, MBL2, MED11, METAP2, METTL21A, METTL22, MGAT4C, MGRN1, MGST1, MGST2, MICAL2, MITF, MLF2, MN1, MNDA, MOB1B, MORN3, MOV10L1, MPG, MRPL52, MS4A6A, MSI2, MSL2, MT1B, MTERF1, MTRFR, MUSK, MX1, MYO9B, MYT1, NAGPA, NAT1, NAT2, NCOA1, NDUFS8, NEDD1, NEIL3, NENF, NF2, NFIA, NFKB2, NIPAL3, NISCH, NOL3, NOSTRIN, NPAT, NPEPL1, NPRL2, NR1I2, NTNG1, NUDT6, NUPR1, NUS1, OARD1, OCLN, OCSTAMP, ODAD4, OR10A7, OR10G2, OR10G3, OR11H12, OR1J1, OR1S1, OR4N2, OR8B8, OR8D2, OR8I2, OR8U1, OR8U8, ORC1, OSGIN2, PANK2, PAPPA, PAXBP1, PBX4, PDPN, PFDN6, PFN1, PGM1, PHACTR1, PHLDB2, PHLPP1, PIEZO1, PIGV, PIK3C3, PILRA, PLA2G2A, PLIN3, PLPPR2, PLXNA4, PMS2, POLR3E, POPDC3, PPARGC1B, PPFIBP2, PPIAL4A, PPIAL4G, PPP1R9A, PPTC7, PRAMEF7, PRAMEF8, PREX1, PRIM2, PRLR, PRPF40A, PRRC2C, PRSS12, PRSS35, PRSS58, PSMD1, PSPH, PTGES2, PTPRG, PUM1, PXYLP1, RAB9A, RABGAP1L, RAI1, RASA4, RASSF8, RCC1, RCC2, RGS3, RHOBTB2, RNF40, RPA1, RPF2, RPH3A, RPL13, RPL9, RPS11, RPS7, SCO2, SCRG1, SECTM1, SEPTIN7, SETD1A, SF1, SFT2D3, SFTPA1, SH3BGRL2, SHMT2, SHPRH, SIRT7, SLC13A1, SLC19A3, SLC1A3, SLC22A10, SLC25A23, SLC35B2, SLC41A3, SLC66A1, SMAP2, SMC3, SMC6, SMCO4, SMTN, SNRNP48, SNRPA1, SNX22, SOX6, SP1, SPANXN4, SPARC, SPATA31F1, SPATA6L, SPMIP10, SPRR2D, STAM, STARD13, STX12, SULT1C2, SWAP70, SYT12, SZRD1, TARP, TAS2R40, TAX1BP1, TBCC, TCF25, TCOF1, TECRL, TEX264, THAP6, TIMM17B, TIMM8B, TLE4, TM4SF18, TMEM109, TMEM256, TMEM69, TMPRSS11F, TNFRSF8, TNRC6A, TNS1, TRAF1, TRAPPC2L, TRERF1, TSLIG3A, TSPAN17, TVP23B, TYMS, TYW1, TYW5, U2AF2, UBE2N, UBR4, UBR7, UPF3B, VGLL4, WARS2, WASF3, WASL, WDR59, WDR77, WDR83OS, WFDC10A, WFDC9, WWTR1, XAB2, XPO5, YIF1B, ZBTB20, ZBTB48, ZFC3H1, ZFYVE27, ZFYVE28, ZIC4, ZMYM3, ZNF107, ZNF213, ZNF366, ZNF548, ZNF564, ZNF566, ZNF674, ZNF774, ZNF780B, ZNF787

Column: MCO2-6-e70261-s005.xls-Promoter_Senescent_vs_Youn_down-Down-regulated_methylated_sites_in_promoter_region_between_the_senescent_cells_and_the_young_cells
Genes (510): ABR, ABRAXAS1, ACAN, ACVR1C, ADAM23, ADAMTS13, ADAMTSL3, ADCY1, ADRA2C, AGBL2, ANGPT1, ANK1, ANKRD50, ANKRD6, ANKRD9, ANO5, AP3D1, APOBEC3D, AQP6, ARHGDIG, ARHGEF5, ARK2C, ARPIN-AP3S2, ART5, ASB13, ATAD3A, ATCAY, ATOH8, ATP6V0E1, ATP8B1, ATXN3, ATXN7L1, B4GALNT1, BMPR1A, BNC1, BRICD5, BST1, C11orf96, C12orf42, C12orf60, C1orf52, C20orf173, C2CD2, C3orf49, C3orf80, C8orf33, CALB1, CALHM6, CAMK2D, CAPNS1, CARMIL1, CCDC141, CCDC157, CCDC178, CCDC80, CCND3, CCR4, CD109, CD226, CD24, CD300LG, CD59, CD5L, CD80, CDHR5, CDIPT, CDK9, CEBPA, CEBPB, CELA1, CENPF, CEP95, CERS6, CFAP157, CFL2, CHRNB3, CIRSR, CKAP4, CLCC1, CLSTN2, CLYBL, CNDP1, COA6, COG1, COL14A1, COMT, COX5A, CRACR2A, CRTC3, CRYBB3, CSNK2A3, CT45A1, CXCR4, CYP4F11, DAAM2, DCAF5, DDX41, DEFA1, DEFA1B, DEFB4B, DHRS2, DIO1, DIO2, DMWD, DNAAF19, DNPEP, DOP1A, DRC5, DSC1, DSCAML1, DSG2, DUS2, EGR3, EHD3, EIF5A, ENO1, ENTPD2, EPDR1, EPHA6, EPPK1, ESR1, ETFA, ETFRF1, EYA1, FAAP24, FABP5, FAM110B, FAM135B, FAM156B, FAM209A, FAM20A, FAM43B, FAM90A10, FAM90A13, FAM90A14, FAM90A20, FBXL19, FEZF2, FGF13, FGFR1, FGFR3, FHIP2B, FILIP1L, FLRT1, FLVCR2, FMO1, FNDC3A, FOXN4, FPR1, FSTL4, FTCD, FUT2, FUT9, GABRQ, GAGE12B, GASK1B, GCNT7, GDA, GDNF, GHRHR, GLRA1, GLT1D1, GNB4, GNB5, GOLM1, GPR179, GPR82, GSC2, GSDME, GSTT4, GTF2IRD1, GUK1, HAAO, HAO1, HDGFL3, HEATR5A, HEATR9, HHIP, HNRNPL, HP, HPCAL1, HPS6, HSD17B12, IFI30, IGFBP2, IGFN1, IL17A, IL1RAPL2, IL6ST, INA, ING1, INSC, IQCK, IQSEC2, IQSEC3, ITGB3, JAK3, KATNIP, KCNH5, KCNIP4, KCNK12, KDM5C, KDM7A, KHDC1L, KIAA0930, KIF19, KIFC3, KLC1, KLC3, KMO, KNOP1, KPNA7, KRT85, KRTAP12-2, LANCL1, LEFTY2, LGALS7, LHFPL4, LIPE, LMF1, LMF2, LRFN2, LRRC10B, LRRC4, LRRN2, LSP1, LYN, MAGEA11, MAGEA6, MAGEA8, MAGEB6, MAP2K5, MAPK7, MCHR2, MCIDAS, MCOLN2, MED7, MEX3A, MGAT4A, MIOX, MIP, MKS1, MLANA, MLC1, MMD2, MMP2, MOSPD1, MPO, MPPED2, MPST, MRGPRG, MRPL30, MRPL9, MTCL1, MUC7, MX2, MYBPC3, MYDGF, MYH7B, MYO1F, MYOD1, MZT2B, NCK2, NCS1, NDUFB11, NEBL, NECAB1, NEFM, NES, NKX2-4, NKX3-1, NLRP13, NOS1AP, NR2E3, NSD1, NSUN5, NTAN1, NTN1, NTSR2, NUDT9, NWD1, NXNL1, NYNRIN, ODAD2, OPCML, OPRD1, OR10C1, OR10H1, OR10H2, OR10Q1, OR2G2, OR2T34, OR4F6, OR5H2, OR9Q2, OTOA, OTOP1, OTOP3, P2RY2, P2RY6, PABPC3, PABPC4L, PALLD, PAPOLB, PCDHB9, PCDHGA1, PCSK2, PEBP4, PEG10, PEG3, PER3, PGC, PHF11, PIP5K1B, PKD1L3, PKIB, PLEKHA1, PLEKHG4, PLXND1, PNCK, POLR3B, POMGNT2, POTEB, POU2AF3, POU3F1, POU4F2, PPBP, PPM1E, PPP1R17, PPP1R2C, PPP1R36, PRELID1, PROSER3, PRR29, PRR35, PRSS57, PRXL2B, PSG5, PTCH2, PTGER4, PTH1R, PTPN2, PYGB, R3HCC1, RABGAP1L, RAC3, RAD54B, RASAL1, RASSF1, RASSF7, RBPMS2, RC3H1, RETN, RGL4, RGMA, RGPD2, RGPD4, RHCG, RHOU, RIMS1, RING1, RNF115, RNF123, RNF150, RNF166, RNH1, RPL26L1, RPS19, RTCB, RTL1, RTL5, RXYLT1, SALL2, SBSPON, SCAND3, SCIMP, SCN1A, SCN1B, SCN8A, SCRN3, SCT, SDF4, SEMA3F, SEMA6C, SERPINA10, SERPINB6, SERTM1, SEZ6, SF3B4, SGK1, SHANK3, SHISA8, SHKBP1, SIGIRR, SIK2, SLC12A7, SLC13A3, SLC18A2, SLC22A16, SLC22A8, SLC25A10, SLC27A2, SLC30A10, SLC30A5, SLC35F4, SLC39A12, SLC51B, SLC9C2, SLITRK4, SMAP2, SMDT1, SMIM5, SMYD1, SORCS1, SPATA20, SPDYE8, SPMIP6, SPON1, SPOP, SPX, ST3GAL4, STAR, STARD13, STMN3, STPG3, STRADA, SVOP, SYF2, SYNM, TAAR8, TAF5L, TAS1R3, TAS2R14, TBC1D16, TBC1D24, TCEA3, TCEAL2, TEKTL1, TELO2, TEX47, TFAP2A, TGM1, THAP4, TIE1, TLR10, TMED8, TMEM126A, TMEM154, TMEM212, TMEM229A, TMEM52B, TMPRSS2, TNFRSF14, TOX2, TP53BP1, TPST2, TRAT1, TREH, TREX1, TRIM13, TRIM42, TRIM72, TSHB, TSN, TUBGCP4, U2AF1, U2AF1L4, UBA1, UCK1, UFM1, UGT3A2, UGT8, UNC5D, UQCR11, USP14, VAV3, VEPH1, VSTM2B, VSTM5, WBP2, WDR81, WHR1, XPNPEP1, ZAP70, ZBTB17, ZBTB21, ZDHHC16, ZFAND2B, ZG16B, ZIM2, ZNF207, ZNF211, ZNF331, ZNF382, ZNF43, ZNF502, ZNF524, ZNF529, ZNF573, ZNF593, ZNF662, ZNF671, ZNF688, ZNF764, ZNF793, ZNF804B, ZNF805, ZNG1A, ZP1, ZSWIM2

Column: MCO2-6-e70261-s005.xls-Genebody_Senescent_vs_Young_up-Up-regulated_methylated_sites_in_genebody_region_between_the_senescent_cells_and_the_young_cells
Genes (128): ADAM11, ADAMDEC1, ADH1B, AMY1A, AMY1B, AMY1C, ANKRD1, ANKRD34A, APH1A, ARG1, ARGLU1, ATP5MC3, BCCIP, C2CD4A, CA11, CA2, CALCB, CALM2, CAVIN4, CCDC24, CCDC69, CCL25, CD59, CENPW, CEP15, CHAD, CLEC2A, COPS5, CPN1, CROT, CSN1S1, CTAGE1, CTRC, DDX5, DEFB109B, DIS3, DPEP2, DPH6, EFNB3, EIF2B4, EIF5A2, ELAC1, EPCIP, FABP7, FGF1, FGF20, FLRT3, GHDC, GML, GPSM3, GTF2H5, HEBP2, HEMGN, HERPUD1, HIGD1C, HNRNPH1, HTR3D, IER2, IFT70A, IL16, IL18BP, IMPDH2, KLRF1, KRT222, LAG3, LMAN1L, LXN, LY6G5C, LYSMD1, MAGEB10, MAGED2, MDH1B, MEAF6, MED31, MPC2, MRPL2, MRPL42, MUC15, MYCT1, NENF, NEU3, NOL3, NUDT9, OGFRL1, PEF1, PLK2, PLK5, POM121L2, PPP1R18, PTP4A2, RBM3, RNASEH2C, SAXO2, SEC14L4, SERPINB10, SHBG, SIGLEC12, SLC19A3, SLC25A31, SLFN12L, SLN, SMUG1, SOX30, SPINK7, SPMIP4, SPTA1, STAMBPL1, SUPV3L1, SYTL2, TBC1D8B, TESPA1, TFG, TIMCC, TM4SF1, TMEM234, TMEM252, TNFSF10, TOMM7, TOR1AIP2, TP53TG3, TPH1, TPPP3, TRIM49, TYRP1, UGT2B11, XAF1, YRDC, ZNF396

Column: MCO2-6-e70261-s005.xls-Genebody_Senescent_vs_Youn_down-Down-regulated_methylated_sites_in_genebody_region_between_the_senescent_cells_and_the_young_cells
Genes (196): ABCG5, ADRA2A, AGAP2, ANKRD2, APOE, ARPP21, ARSI, ATP5F1C, BEGAIN, BIK, BTBD18, C14orf119, C1QB, C1QTNF6, CACFD1, CALHM4, CCDC71L, CCDC80, CCKBR, CCNG2, CDK5R1, CES3, CFAP73, CGREF1, CHRNA6, CLCN2, CMTR2, CNGA2, CNPY4, COMMD3, CRB2, CT47B1, CYB561, CYB561D2, CZIB, DBNDD2, DNAJA4, DNAJC4, DNMT3A, DUSP4, EDN1, EGR3, EME2, EPHB3, EXOSC1, FAAP24, FAM131A, FAM25C, FAM25G, FAM3A, FAM90A5, FAM90A9, FBRS, FOXJ2, GALE, GAREM2, GDNF, GIP, GNPTG, GPR137, GPR50, GSTM1, HCRTR1, HFE, HIRIP3, HMX1, HOXA13, HTATIP2, IFIT5, IL17B, INPP5F, INSIG1, IRF2BP2, IRGQ, JCAD, JMJD7, JMJD7-PLA2G4B, KCNA3, KCNJ9, KCTD14, KIAA1191, KLC4, KLK8, KLK9, KRT3, KRT36, LDLRAD4, LILRA1, LPIN3, LRIT1, LRP3, LTB4R, LYSMD2, MAFF, MARCHF9, MARVELD1, MARVELD3, MCRIP2, METTL13, MLST8, MPP1, MYC, NDUFC1, NDUFV1, NIPA2, NKAP, NKX3-2, NLRP7, NR2F2, NTNG2, ORMDL3, OXTR, PAEP, PAFAH1B3, PCDH8, PCDHA9, PGAP2, PGLYRP2, PGRMC2, PHLDA3, PIGV, PIGW, POLE3, PPIF, PRRT1, PSMA7, PSMC4, PTGER4, PTOV1, RAB40A, RAET1G, RASL10B, RASSF7, RFXANK, RGS1, RHOC, RHOXF2, RHOXF2B, RIBC1, RNF25, RPL7A, RPS14, RTP5, SDR39U1, SHC1, SIGIRR, SLC12A5, SLC25A35, SLC26A6, SLC2A1, SLC3A2, SLC5A5, SNCG, SNRNP25, SPACA6, SPDYE1, SPRY4, SRSF9, SSRP1, STAC3, SULT1A1, SUMF2, SYCE1, SYNE4, SYNGR4, TBC1D26, TCEAL5, TCP10L, TGFBI, TIMP1, TLE3, TMEM132A, TMT1B, TMUB2, TNFAIP1, TNFSF9, TP53AIP1, TP53I13, TRIM34, TRIM56, TRMO, TRMT2A, TUBA3E, TYSND1, VWA5A, WDR53, WDR86, WFDC6, ZMAT1, ZNF256, ZNF263, ZNF318, ZNF467, ZNF502, ZNF552, ZNF705A

Column: MCO2-6-e70261-s002.xls-Promoter_Senescent_vs_Young_up-Up-regulated_hydromethylated_sites_in_promoter_region_between_the_senescent_cells_and_the_young_cells
Genes (1040): AASDH, ABCD4, ABRA, ABRAXAS1, ACER1, ACOT4, ACTA2, ACTMAP, ACTN1, ACYP1, ADAM19, ADAM20, ADAMTSL1, ADARB1, ADGRF5, ADORA1, ADRB2, AGRN, AKAP11, AKR1C8, ALKBH3, ALYREF, AMER3, AMN1, AMPD2, ANAPC10, ANAPC11, ANAPC5, ANAPC7, ANKRD7, ANO3, ANTXRL, ANXA2, AOPEP, AP3D1, AP3S2, APBA1, APIP, APOA1, APOA4, APOBEC3G, APOBEC3H, APOC3, APOLD1, ARHGAP31, ARHGAP36, ARHGAP44, ARHGEF10L, ARID3B, ARL16, ARLN, ARMC12, ARMH3, ARMH4, ARRDC1, ASPA, ASPM, ASPN, ASPNAT, ASTE1, ATF1, ATF6, ATP1A3, ATP1B3, ATP5MGL, ATP5MJ, ATP6AP2, ATP6V0D1, ATP6V0E1, ATP9B, ATXN2, AXIN2, B3GALNT2, B4GALT1, BACH1, BAD, BAG2, BANP, BBLN, BCL7B, BCL7C, BEAN1, BEND5, BICDL1, BICRAL, BLM, BRD3, BTAF1, BTBD9, C11orf42, C11orf65, C11orf86, C11orf96, C17orf100, C1QTNF6, C2orf78, C5AR1, C6orf163, C8A, C8G, C8orf74, C9orf43, C9orf85, CABS1, CACNB1, CACNB2, CACNG2, CACNG3, CALCA, CAPG, CAPN3, CAPZA2, CAST, CBX8, CCDC107, CCDC142, CCDC172, CCDC24, CCDC25, CCDC60, CCDC7, CCDC78, CCDC89, CCL26, CCN2, CCRL2, CCT4, CCT8L2, CD200R1, CD2BP2, CD33, CD86, CDC123, CDKL5, CECR2, CELF1, CENPE, CENPI, CEP112, CERS5, CETN2, CFAP126, CFAP418, CHAF1A, CHAMP1, CHCHD6, CHCT1, CHRD, CHRDL1, CHRNA5, CHST13, CIMIP2B, CINP, CIROZ, CISD3, CKMT1A, CKMT1B, CLCN2, CLDN10, CLDN14, CLDN15, CLDN19, CLEC1A, CLK2, CLRN1, CLUL1, CMAS, CMTR1, CNNM3, CNNM4, CNTN1, CNTN4, COA6, COA7, COG3, COL4A6, COL9A3, COPG1, COPRS, COPS3, CORIN, COX16, COX18, CPE, CPNE1, CPSF7, CRACDL, CREB5, CRISPLD2, CRYL1, CSAG1, CSDC2, CSRNP3, CSRP3, CST3, CST9, CSTB, CTDSP1, CTNNBL1, CTNS, CTRB2, CTSH, CTXN3, CUL2, CUX1, CX3CR1, CXCR5, CXorf51A, CXorf51B, CXorf65, CYB5R3, CYBA, CYGB, CYP51A1, CYSLTR2, CYTH1, DAPK2, DCPS, DCSTAMP, DDA1, DDC, DDIT3, DDX31, DEFB103A, DEFB103B, DEPDC4, DET1, DGAT2L6, DGKH, DHRS9, DICER1, DLGAP5, DMD, DNAJB14, DNAJB2, DNAJC17, DNAJC4, DNALI1, DNMT3A, DOCK1, DOCK9, DSC2, DSE, DUOX1, DUSP10, DUSP14, DZIP1L, EARS2, ECE1, EDA, EDDM3A, EDEM1, EFCAB3, EIF2AK1, EIF2AK2, EIF5, ELAC1, ELF1, ELK1, EMB, EML2, ENGASE, ENO1, ENTHD1, ERAP1, ERICH6, ERMARD, ERVV-1, ESD, EXD1, EXO1, EXOSC1, EXOSC3, F2RL2, FAAP20, FADS6, FAM107A, FAM149A, FAM156A, FAM187B, FAM222B, FAM24A, FBF1, FBLIM1, FBXL2, FBXO15, FBXO40, FBXW9, FGD4, FGFBP2, FGL2, FHL1, FIBIN, FITM1, FKBP11, FKBP15, FKBP8, FLOT1, FMNL3, FOS, FOXK2, FOXN1, FOXN3, FOXN4, FOXP2, FPR3, FSD1, FZR1, G6PD, GAB2, GADD45A, GAGE12I, GAGE2A, GAGE2C, GAGE2D, GAGE2E, GAGE4, GAGE5, GAGE7, GAGE8, GALK2, GAPDHS, GCAT, GCKR, GDI1, GGTA1, GHRL, GLB1L2, GLOD5, GLRA3, GLRX2, GLT8D2, GNA13, GNPNAT1, GOLM2, GPATCH4, GPBP1, GPR137B, GPR32, GPRIN1, GPSM1, GPSM2, GRK7, GRN, GRP, GRPEL2, GRTP1, GRWD1, GRXCR2, GTF2F2, GTF2H1, GTPBP10, GTPBP4, GTPBP6, GTSE1, GUCY1A1, GUK1, GXYLT1, H1-7, H2AC17, HACD2, HAP1, HAPLN3, HAUS1, HAUS7, HCFC1, HDAC8, HDHD3, HECTD4, HERC6, HES4, HIGD1C, HIKESHI, HLA-C, HLCS, HMGXB4, HNF4A, HNRNPF, HNRNPUL2, HOXB4, HOXB6, HPS6, HS6ST3, HSD17B3, HSD17B4, HSH2D, HSPA12B, HTR4, HVCN1, HYAL1, HYDIN, IBA57, ICOSLG, IDH2, IFI27L1, IFI30, IFT52, IFT74, IGFL3, IGIP, IGSF21, IK, IL12RB2, IL17RA, IL1RAPL2, IL4, IMMP2L, IMPDH2, INF2, INO80C, IPO11, IPO8, IRF2, ITGA3, ITIH5, ITM2C, ITPKB, ITPR2, ITSN1, JDP2, JRK, KAT7, KAZN, KBTBD7, KCNG4, KCNMB2, KDM4B, KHDC1L, KIAA1671, KIF7, KIFC1, KIRREL2, KLF15, KLF16, KRCC1, KRR1, KRT33A, KRTAP20-1, KRTAP4-6, KRTAP4-8, KRTAP4-9, KSR2, KY, KYNU, LAMTOR1, LCE2C, LCN12, LDLR, LEF1, LEMD2, LGR6, LIAS, LIG4, LIMK1, LIN28B, LIN7A, LPAR4, LPAR5, LPP, LRP4, LRRC32, LSM5, LTA, LTBP4, LUZP4, LY6G6D, MACC1, MADD, MAGEC3, MAK16, MAP1B, MAP4K5, MAP6D1, MAP7, MAP9, MAPK1, MATCAP2, MATN1, MCC, MCF2, MCF2L2, MCM9, MCOLN2, MCRS1, MCTS1, MCUR1, MDFIC, ME3, MED1, MED18, MED29, MEF2C, MEGF6, MEIOB, MEIS2, MEPCE, MET, METTL17, MFSD1, MFSD6, MFSD6L, MGRN1, MIB2, MIMS2, MLANA, MLXIP, MMP7, MNS1, MPP3, MPP4, MPP7, MPV17L2, MRAS, MROH2B, MRPL11, MRPL44, MRPL54, MRPL57, MRPS2, MRPS27, MSANTD3, MTG1, MTMR7, MTOR, MUC6, MXRA7, MYADML2, MYBPC3, MYLK, MYNN, MYO18A, MYO1G, MYRF, N4BP2L2, NAGK, NAIP, NANOS2, NAT16, NCAPH2, NCF1, NCK2, NCMAP, NDFIP2, NDOR1, NDRG4, NDUFA11, NDUFB6, NDUFS5, NEK11, NEU2, NFAM1, NFU1, NFYA, NGDN, NHLRC3, NHS, NIBAN2, NICOL1, NKTR, NOD1, NOD2, NOL9, NOSIP, NPAS2, NPHS1, NSD1, NSD2, NSMCE1, NSUN7, NT5DC3, NUCKS1, NUDT4, NUDT4B, NUP210, NUP214, NUP62, NUP93, NUP98, NUTM2D, NWD1, OAS2, OCIAD1, ODF2, OGFOD3, OR10C1, OR10H2, OR10H4, OR10S1, OR11L1, OR13C2, OR13C8, OR1G1, OR1L4, OR2T5, OR4D9, OR4N2, OR51L1, OR52B2, OR5AN1, OR5D13, OR6B2, OR6N1, OR6Q1, OR7A17, OR7E24, ORAI1, ORC3, OSBPL2, OSBPL3, OSBPL6, OXA1L, OXCT1, OXLD1, P2RY8, P4HA3, P4HB, PACS2, PACSIN3, PAF1, PAFAH2, PARP12, PARP14, PARVG, PASD1, PBLD, PCBP2, PCLO, PDCD1LG2, PDCD2, PDCD2L, PDE6D, PDE8A, PDHA1, PDHB, PDIK1L, PDXP, PEBP4, PEX11B, PEX19, PFN4, PGAP2, PHAX, PHF11, PHF7, PHKG2, PHLDB2, PHTF2, PIK3R1, PISD, PKD1L1, PKIB, PKM, PKMYT1, PLA2G4F, PLAAT1, PLAAT3, PLCB2, PLEKHA3, PLEKHA4, PLEKHD1, PLGLB1, PLGLB2, PNKP, PNLIP, PNPLA5, POLDIP2, POLR1E, POLR2H, POLR2L, POU2F1, PPFIA2, PPFIA4, PPIB, PPIP5K2, PPOX, PPP1R11, PPP1R35, PPP2R2D, PPP2R3A, PPP2R5A, PRAMEF1, PRDM1, PRDM9, PREB, PRKAR1B, PRKG1, PRP4K, PRPF40B, PRRG2, PRRT1, PRSS33, PSMD6, PSPH, PTCD2, PTGR1, PTP4A2, PTPN23, PURA, PVRIG, PXN, PYGB, PYROXD1, PYROXD2, QRSL1, QTGAL, R3HCC1, RAB15, RAB35, RAC2, RAD23A, RAD54B, RAD9A, RADIL, RAMP1, RAPGEF1, RARB, RASIP1, RASL12, RASSF5, RBAK, RBFOX2, RBM12, RBM47, RBX1, RC3H2, RCCD1, RCOR3, RCVRN, RELT, REM2, REPIN1, RER1, REST, RETN, RETREG2, RFC4, RGMA, RGPD8, RGS10, RHEB, RIBC2, RINL, RNF212, RNF215, RNF216, RNFT1, RPAIN, RPLP0, RPRML, RPS10, RPS10-NUDT3, RPS16, RPS27A, RPS3A, RPS5, RPSA2, RRAD, RRAS2, RRBP1, RSL1D1, RSL24D1, RSPO1, RTCB, RTKN, RTKN2, RTL1, RTL4, RTN1, RUNDC3B, RYR1, S1PR3, SAAL1, SACK1E, SARDH, SCAMP3, SCEL, SCFD1, SCGB1D4, SCN4B, SCP2D1, SCRN1, SCT, SCYL1, SCYL2, SDC1, SDHAF4, SEBOX, SEC13, SEC61B, SEL1L3, SEMA3C, SEMA6C, SEMA7A, SEPTIN6, SERPINA12, SERPINA6, SERPINB5, SERPINB6, SERPINE3, SESN1, SETBP1, SFXN5, SGCB, SGPP2, SH2D4B, SH3GL3, SHANK3, SHC2, SHISA5, SHKBP1, SHMT2, SHROOM3, SHTN1, SIAE, SIGLEC10, SIN3B, SLC12A6, SLC16A6, SLC16A9, SLC18A1, SLC22A5, SLC26A8, SLC2A11, SLC2A5, SLC34A2, SLC35A5, SLC35B1, SLC35E2B, SLC37A4, SLC39A4, SLC44A3, SLC66A2, SLC67A2, SLC6A4, SLC6A9, SLC7A8, SLC8A1, SLCO2B1, SLF1, SMC6, SMIM19, SMIM5, SMIM9, SMU1, SMYD1, SNRPD2, SNX24, SNX25, SNX7, SOHLH2, SORBS1, SP100, SPAG16, SPATA13, SPATA9, SPG21, SPIDR, SPP2, SPPL2C, SPRR2F, SPRYD3, SPTSSB, SRD5A3, SREBF2, SRRT, SRSF4, SSTR5, ST6GALNAC4, STAG2, STARD13, STEAP1, STK10, STK38L, STOML2, STRADA, STRIP1, SULT6B1, SUMF2, SURF1, SUSD2, SYAP1, SYBU, SYCE3, SYCP2, SYDE1, SYNDIG1L, SYNE2, SYNJ2, SYT11, SYT8, SZRD1, TAAR6, TACR2, TAF11, TARDBP, TBCEL, TBX22, TCAP, TCF4, TCF7, TCP11, TECR, TEF, TEFM, TENT4B, TEX2, TEX22, TEX55, TFAP2E, TFDP2, TFG, TGIF1, THOP1, TIA1, TIMM29, TIPIN, TJP2, TLCD1, TLCD3B, TLL2, TLN2, TLX1, TMC7, TMCC2, TMCO4, TMED1, TMEM114, TMEM145, TMEM198, TMEM209, TMEM272, TMEM37, TMEM53, TMOD2, TNFAIP2, TNFSF13B, TNFSF14, TNIP2, TNNT1, TOMM40L, TONSL, TOP2A, TP53BP1, TPGS1, TPRX1, TRAF7, TRAK1, TRAPPC12, TRIM15, TRIM34, TRIM55, TRIM8, TRPC5, TRPV4, TSC22D1, TSC22D3, TSN, TSPAN4, TTC29, TTLL6, TVP23B, TXLNG, TXNRD2, U2AF2, UBE2D1, UBE2F, UBE2J1, UBE4A, UBFD1, UBQLNL, UEVLD, UGT1A6, ULBP2, UNC45B, UNC5D, UPK1A, USE1, USH1G, USP17L2, USP17L5, UTP20, VAMP3, VARS1, VARS2, VHL, VKORC1L1, VMAC, VPS18, VSIG2, VTCN1, WAPL, WASHC1, WDR45B, WDR48, WDR53, WDR73, WNT5B, WWTR1, XIRP1, XKR3, XPO7, XRCC6, XYLB, YEATS4, YWHAZ, ZBED4, ZBTB2, ZBTB42, ZC2HC1C, ZC3H6, ZDHHC16, ZDHHC9, ZFAND2B, ZIC5, ZMAT1, ZMYND10, ZNF101, ZNF175, ZNF251, ZNF276, ZNF320, ZNF331, ZNF398, ZNF43, ZNF487, ZNF516, ZNF561, ZNF649, ZNF668, ZNF672, ZNF676, ZNF680, ZNF69, ZNF773, ZNF830, ZNF90, ZNF91, ZNHIT2, ZSCAN4, ZSWIM8

Column: MCO2-6-e70261-s002.xls-Promoter_Senescent_vs_Youn_down-Down-regulated_hydromethylated_sites_in_promoter_region_between_the_senescent_cells_and_the_young_cells
Genes (115): ABLIM2, ADAMTS10, AIF1, ANKRD28, ARL4A, ATF6B, ATP5F1B, ATRN, C1QB, CACHD1, CACNA1F, CCDC28B, CCL20, CEACAM18, CENPL, CEP164, CHRNB3, CLDN20, CTRL, CYTH3, DEPDC1B, DNAJC21, EHD2, EIF4E3, ELAC2, FAM111A, FBXO17, FCGBP, FCGR1A, FXYD3, GDF11, GNG2, GRIA1, H2AC14, H4C9, HLA-DPA1, IFI44L, IGSF10, IL3, IL36RN, JARID2, KDELR1, KLF7, KRT15, KRT3, LCE1C, LRCH4, LRRC4B, LTBP4, LYRM9, MAP6, MCTP1, MED8, MIGA1, MME, MTMR1, MUL1, NECAP1, NEDD9, NFRKB, NSUN4, OR51I2, OR5M11, OSBPL1A, P2RY6, PARP2, PCNX4, PLEKHN1, PRAMEF22, PTPA, RASSF1, RBBP9, RIGI, RNASE7, RO60, SCNN1A, SCRG1, SELENOW, SENP6, SETD1B, SGO2, SLC25A21, SLC25A26, SLC5A1, SMAP1, SMN1, SP4, SPANXN5, SPATC1, SPPL3, STRA6, STX3, SYNJ2BP, SYNJ2BP-COX16, TADA3, TAP1, TCAF2, TIAM2, TMED5, TOX4, TPBG, TRIM43B, TRIM62, TTBK2, UBTFL1, UPK2, VPS50, WDFY1, WDR54, WDR91, ZFP37, ZNF185, ZNF610, ZNG1B, ZNRF3

Column: MCO2-6-e70261-s002.xls-Genebody_Senescent_vs_Young_up-Up-regulated_hydromethylated_sites_in_genebody_region_between_the_senescent_cells_and_the_young_cells
Genes (472): AAMP, AARS2, AARSD1, ABT1, ACAD8, ACOT8, ADAR, ADGRF3, AGPAT1, ALAS1, ALG3, ALKAL2, AOC3, APOBEC3A, APOLD1, ARHGDIA, ARHGEF3, ARPP19, ART5, ASB2, ASCL3, ASGR1, ASIP, ATF3, ATP4A, ATP5MC2, ATP5MF, ATP5PD, ATP5PO, ATP6V0B, ATXN2L, BATF3, BBLN, BCL2L1, BEST2, BIN3, BRME1, BRMS1, BTN2A2, BUD23, C19orf25, C1QA, C1RL, C1orf226, C22orf23, C22orf39, C8orf33, C9orf43, CALHM3, CAND2, CASP8, CCDC157, CCDC43, CCDC47, CCDC78, CCL25, CCN2, CCNA2, CCNG2, CD27, CD300C, CD6, CD99, CDH5, CDK5RAP1, CDKN1A, CEACAM4, CEP43, CERCAM, CFAP73, CFC1, CFC1B, CFLAR, CHCT1, CHMP4B, CHRNA3, CIART, CISD2, CITED1, CLDN7, CLEC1B, CLK3, CMC4, CMTM3, CNIH2, CNOT11, COMMD3, COMT, COPE, COPS7A, CORO2B, CPAP, CPNE6, CPSF3, CREBL2, CRHBP, CRYBG2, CRYGN, CSNK1E, CTRB1, CTXN3, CUZD1, CYB5D1, CYP2W1, DBNDD2, DCAF13, DCLRE1B, DCTN1, DDIT3, DEFB107A, DEFB107B, DERL3, DES, DGUOK, DHFR2, DHX40, DIPK2A, DMRTA1, DNAJC19, DNAJC2, DOC2A, DRC3, EARS2, ECSCR, EDC4, EFNB1, EGFL7, EIF3J, EIF4G2, EME2, ENOPH1, ENOSF1, EOLA1, EPHA10, EPOP, EPS15, ERO1A, ETAA1, EXOSC3, F7, FABP5, FADS3, FAM167A, FAM171A2, FAM90A9, FBXO24, FBXO6, FCAR, FEM1A, FEN1, FHDC1, FOLR3, FOXO3B, FYRD1, G3BP1, G6PC3, GALNT9, GCDH, GDPGP1, GEMIN6, GFOD1, GGA1, GGT6, GINS4, GIP, GKAP1, GML, GON7, GPKOW, GPR132, GPR137, GPRASP3, GRAPL, GRINA, GRWD1, GSN, GSTM3, GTPBP2, GUCD1, GUK1, HCN3, HCRTR1, HDAC7, HLA-DQA2, HLA-DRB5, HMBS, HNRNPAB, HNRNPDL, HNRNPF, HNRNPUL2, HOMEZ, HOXC8, HR, HSPA4, HTR3E, HYAL1, HYLS1, ICAM1, IFI27, IGSF22, IL12A, IL12B, IL17RB, ILK, INO80D, INTS6, IP6K2, IRF9, IVD, JAGN1, JPT1, KCNE3, KCTD12, KCTD4, KDELR3, KIF19, KIF1B, KIF22, KIF25, KLHDC3, KLHDC8A, KLHDC8B, KLK4, KRT32, LAMTOR5, LAP3, LARS2, LCK, LCN6, LDHA, LENG8, LIMK2, LIMS2, LOXL2, LOXL4, LRRC56, LRRC61, LY6E, LY6G6F, LYPD3, LYPD5, LZIC, MAG, MAP10, MCMBP, MEN1, METTL25B, METTL27, MFSD2A, MFSD2B, MIEF2, MIS12, MKNK1, MLLT6, MOB1A, MORN3, MROH6, MRPL44, MRPS16, MRPS18C, MTCP1, MTNR1B, MUC2, MYH16, MZT2A, MZT2B, NAT1, NCK1, NDUFA6, NDUFA8, NHLH1, NKX2-2, NLE1, NLRP12, NOA1, NOL6, NPTXR, NR2E3, NR4A1, NT5C3A, NTS, NUTM2G, ODAD4, OSGEP, OXTR, P4HTM, PABPC5, PCK1, PCLAF, PDIA2, PDZK1IP1, PGAP2, PHGDH, PHLDA1, PICK1, PLCD4, PLEKHG6, PLP1, PLVAP, PMAIP1, PNISR, POC1A, POLR3A, POLR3C, POLR3D, POMZP3, POU4F2, PPP1R3E, PPP4R3A, PPP4R3C, PRADC1, PRF1, PRR20A, PRR20B, PRR20C, PRR20D, PRR20E, PRSS27, PRSS35, PRSS53, PSAP, PSG5, PSMA1, PSMC5, PSMD11, PSORS1C1, PTP4A3, PTPRE, PUS3, RAB5C, RAD17, RAD23A, RAPGEF3, RASGRP2, RBBP6, RBMX, RBPMS2, RDH14, RGL2, RGMA, RGS2, RING1, RNASEH2C, RPL35, RPL6, RPP38, RPS3A, RPUSD3, RUSF1, SAMD11, SAMD4B, SDHAF4, SDHD, SELENOS, SEMA4G, SERPINE3, SETD9, SGF29, SGK1, SH3BP1, SHMT2, SIRT1, SLC25A34, SLC35C1, SLC39A5, SLC3A2, SLFNL1, SLITRK4, SLITRK6, SMCR8, SMDT1, SMIM5, SMN1, SMN2, SMPD1, SMPD2, SNAPIN, SNX18, SPATA31H1, SPEG, SPOP, SPOUT1, SRRD, SSBP1, STKLD1, STYX, SULT2A1, SURF2, SZRD1, TADA2A, TAF9, TAPBPL, TBC1D17, TEAD3, TFPI2, TGM1, THEM5, TIGD6, TMED9, TMEM100, TMEM107, TMEM127, TMEM176A, TMEM213, TMEM42, TMEM59L, TMPRSS6, TMT1A, TMT1B, TNFSF10, TNFSF14, TNPO2, TOMM40L, TOMM5, TOP2A, TOPORS, TPRG1L, TRAF3IP2, TRH, TRIM22, TRIM31, TRMT1, TSACC, TSEN54, TTLL3, TXNRD2, TYMS, UCMA, UCP2, UMODL1, UQCRC1, UROS, VAMP1, VIM, VMA22, VWA5B2, VXN, WBP4, WDR38, WDR53, WDR74, WDR83, WFIKKN2, WRNIP1, YTHDF3, ZBTB3, ZBTB8B, ZC3HAV1, ZC3HAV1L, ZCCHC2, ZCWPW1, ZDHHC16, ZIC2, ZMYND10, ZMYND15, ZNF177, ZNF195, ZNF207, ZNF32, ZNF396, ZNF511, ZNF519, ZNF654, ZNF655, ZNF705D, ZNF726, ZNF766, ZNF770, ZNF773, ZNF879, ZSCAN2, ZSCAN5B
